Gene lists read by software from the paper's tables and supplementary files (Rummagene). Names were converted to human gene symbols, whatever the organism studied; row order is not kept.

Genes (8): C12orf57, C2, C3, C4A, C5, C6, C7, C9
Column: EBM2-2-20.nxml--Field_code
Caption: see Table 1 and Figure 2. For Outcome level details, see Tables 2 and **3**  The organization of specific outcome attributes information. These field codes (C1 to C12) provide further context on the details regarding individual techniques or experiments. For example, for behavioural experiments that use the Morris water maze, specific information regarding the methodological set up can be useful to experimenters for planning future experiments (see C1 to C5)C1C2C3C4C5C6C7C8C9C10C11C12

Paper: PMC4981146
